Paper: PMC10087102 (part 8 of 8)
Gene lists read by software from the paper's tables and supplementary files (Rummagene). Names were converted to human gene symbols, whatever the organism studied; row order is not kept.

Column: LSA-2023-02054_TableS3.xlsx-Predicted_targets-Gene_ID_1
Genes (120): ARAP3, SNAP25, TFAP2E, TBC1D1, WNT7B, WWC3, MGMT, LHX4, COL4A6, NR3C1, NEDD4L, MAGI2, PLEKHA7, LAMB1, CDK18, CCDC178, WNT4, TTC6, FSTL4, PRDM13, LRRK1, PDE8B, SLFN13, RBM24, ANKRD24, NFATC2, ZNF667, GDNF, PLPP2, GALC, SH3GL2, DRC5, RAPGEF3, BMP3, PLXDC1, ETV5, SLC16A14, PARP12, SOWAHC, COL12A1, SLC60A1, PIK3AP1, GLIS1, ECHDC2, ROR2, ZNF471, GFRA2, SGPP2, KBTBD11, ZNF329, PLEKHG4B, UNC5C, ZNF527, DUSP5, SORBS2, LIMCH1, RUNX3, SACK1H, CCDC169-SOHLH2, EGFLAM, MAST4, ATG10, CD274, CTNNA3, ST6GALNAC2, MICOS10, MX1, TWIST1, TTC34, CCBE1, SH2D3A, ZP3, DLGAP2, BMPR1B, NABP1, ANKRD34B, PLEK2, CCN2, TFCP2L1, SLC16A6, HID1, TMCC3, CTSZ, RGS6, ST6GALNAC5, AHR, LRRC8D, SLC25A21, SPTB, ASTN1, GRM5, CFAP300, ALOX5, PTPRB, MAP2, IGDCC4, RYR1, DYNC1I1, CA12, ITGA2, MAML3, KRT19, ZNF438, NOL4, MEIOC, ATOH8, PAK5, INPP5D, GRB7, PPL, DDX60, EDIL3, MBP, PPM1H, CR2, SYTL1, CA8, TLX1, ARMCX2, NR5A2

Column: LSA-2023-02054_TableS3.xlsx-Predicted_targets-Gene_Name_1
Genes (121): UNC5C, SNAP25, ITGA2, GDNF, RAPGEF3, PLEKHG4B, PDE8B, DRC5, ZP3, SACK1H, ALOX5, MX1, SPTB, FSTL4, SGPP2, PLEKHA7, NOL4, ST6GALNAC2, BMP3, PIK3AP1, CA12, WWC3, GALC, SYTL1, NFATC2, SH3GL2, GFRA2, PAK5, CA8, PARP12, RGS6, ANKRD24, CCN2, CFAP300, MEIOC, PLPP2, NOX5, DYNC1I1, SOWAHC, PPM1H, LIMCH1, PTPRB, KBTBD11, NABP1, MAGI2, TLX1, LHX4, EGFLAM, GLIS1, WNT7B, MGMT, TTC6, ECHDC2, TMCC3, TBC1D1, TWIST1, COL4A6, CR2, SLC16A6, CCDC169-SOHLH2, RBM24, EDIL3, MBP, COL12A1, DDX60, TTC34, INPP5D, LAMB1, GRB7, PLEK2, SLC25A21, PPL, ZNF438, PLXDC1, TFCP2L1, ST6GALNAC5, SLFN13, WNT4, RYR1, DUSP5, MAML3, SLC16A14, CD274, CDK18, ZNF471, SLC60A1, LRRC8D, ANKRD34B, IGDCC4, ZNF667, CTNNA3, ZNF329, SH2D3A, ARAP3, HID1, PRDM13, CCDC178, MAST4, LRRK1, NR3C1, SORBS2, ATOH8, BMPR1B, NEDD4L, GRM5, TFAP2E, MICOS10, NR5A2, ASTN1, CTSZ, ZNF527, CCBE1, ATG10, ROR2, AHR, KRT19, MAP2, ARMCX2, DLGAP2, ETV5, RUNX3

Column: LSA-2023-02054_TableS3.xlsx-Predicted_targets-Gene_ID_2; LSA-2023-02054_TableS3.xlsx-Predicted_targets-Gene_Name_2
Genes (145): RUNX3, LHX8, LRRC7, TMEM200B, DMRT1, FSTL4, MAML3, CSRNP3, PAQR5, CPNE7, KHDC1, MANSC4, PKIB, CROCC, CRYL1, BCL11B, FEZF1, MCF2L2, GRID2, ZBTB20, IMMP2L, PPP1R1A, ENPP6, RASGRF2, FRMPD4, ZNF141, SIL1, SYT9, ANXA3, CLMP, INPP5D, MAL2, FREM1, C2CD2, MAGI2, JAKMIP2, EPHA3, EPCAM, ZNF549, DGKB, VWDE, EPHA6, ALOX5, CCDC3, MLKL, SEMA3B, CPA6, PARD3B, SLC16A7, KLHDC9, ATG10, DPYSL3, ABLIM1, FGF12, SLC45A1, MCC, NPAS3, FMN1, NR3C2, GAS2, WNT4, SNTB1, NEDD4L, LGI2, GDNF, LRRC8D, PPARGC1A, ANKRD24, KCNK2, TTC39A, TNFRSF11A, PTPRD, VGLL3, LHFPL4, ABHD8, THSD4, SPOCK1, PADI2, CAMK4, MAML2, SACK1H, ARHGEF10L, C19orf18, ZFP30, GFRA1, SYTL1, C1QL4, WNT7B, SRCIN1, AFF2, CFAP299, SEMA3A, SHROOM4, DLC1, KBTBD11, SHROOM3, PIK3R5, C2CD4A, COL19A1, TJP3, IRF5, NR5A2, TMTC2, RIOX1, PIEZO2, RAX, SORCS1, SVOPL, GJB7, DUSP4, MAST4, MYO5B, GREM1, USH1G, FAM20A, RYR2, CYP3A5, ZNF667, TRANK1, BMP3, KCNB2, NTM, CCDC177, PLK3, SFXN3, IGDCC4, LSAMP, NKAIN2, PRKG1, MARCHF10, DCLK1, LMNTD1, ENTREP2, TMEM132E, PPM1H, TTC9, EPB41L4A, SLC8A1, DLGAP2, JADE2, GPR39, KCNH3, OPCML, TLX1, HS3ST5

Column: LSA-2023-02054_TableS3.xlsx-Predicted_targets-Unnamed_27; LSA-2023-02054_TableS3.xlsx-Predicted_targets-Unnamed_31
Genes (8): NTM, FSTL4, CCDC141, SETBP1, OTOF, RFTN1, RPH3AL, DLGAP2

Column: LSA-2023-02054_TableS5.xlsx-Sheet_1_-_Supplementary_Table_6-Supplementary_Table_6_PITA_filtered_output
Genes (130): GLIS1, ANKRD24, LTBP2, ADAM12, SPOCK1, CFTR, UTS2R, BMERB1, SEPTIN5, BMPER, DSCAML1, RBFOX1, DUSP26, LIMS2, CACNG6, PFKFB1, KCNQ1, FLRT1, GRIK3, DENND2A, DYSF, RAI2, ANO1, ERBB4, RHOU, FMN1, CDH23, FMNL1, NALCN, CSMD2, TTYH1, TCERG1L, IGF2, KCNT1, KLHDC9, LRRC4B, RGS6, PIEZO2, ASTN1, KCNK10, ANKFN1, SPNS2, B3GALT1, C1QTNF1, FIGNL2, CAPN14, PDGFB, JAKMIP3, KCND3, SYT2, COL20A1, DNER, SLC1A6, SLC24A2, STX1B, GSG1L, DEF6, HSPA2, SLC6A17, ZBTB16, SLIT3, BIK, VWF, EHBP1L1, PACRG, SPINT1, CACNG4, FIBCD1, ETV5, PAX5, CDH22, CACNA1A, DGKG, ADARB2, GPR143, KCNQ3, PCBP3, SHANK1, CCDC7, SORCS2, PLD5, AMZ1, NTRK3, ABCG1, NALF1, MGAT5B, MYRF, ELFN1, AGAP2, DNAH17, EDA2R, SMOC2, GABRE, ADRA1D, AGBL4, RBP7, KCNG2, RASGRF1, DPYD, ST8SIA2, TENM2, ONECUT3, ASIC2, SLC24A3, MAP6, CFAP46, PLXNA4, CYRIA, SLC7A10, HS3ST4, COL22A1, KCNK9, NEGR1, DPP6, TMEM179, STK32B, ATP8A2, PAX7, STXBP5L, CDH4, ADCY2, FLI1, VAT1L, COL5A1, PID1, TMEM255B, ATXN1, FLRT2, FGF14, KCNB1
